Paper: PMC4203672
Source: Rummagene, which extracts columns of genes from supplementary tables. Genes are given as human symbols even where the study used another organism, and not in the table's order.

Column: v1.xml-Table_3-Segment
Genes (6): C6 C5 C2 C3 C4A C7
